Paper: PMC12410147 (part 2 of 2)
Gene lists read by software from the paper's tables and supplementary files (Rummagene). Names were converted to human gene symbols, whatever the organism studied; row order is not kept.

Column: NIHMS2099518-supplement-5.xlsx-DEGs_across_conditions-Differentially_Expressed_Genes_DEGs_across_multiple_conditions
Genes (281): UPK3A, PIPOX, CDKN2C, DERL3, TLR3, CCR5, RAB3IL1, MLXIPL, GNA15, CEACAM1, ADCY10, DCANP1, GRAP, ADGRE1, RNASE2, SLC1A4, INKA1, PPM1N, CHD3, EBI3, SAPCD2, ILDR2, SYNDIG1, FUOM, KCNMB1, CENPM, PLB1, HAMP, SNX20, RGS14, TYMS, RASGRP4, CNIH3, IPCEF1, EMP1, FGR, CD28, SPOCD1, ACY3, ZC3H12D, MMRN1, MYBPH, CTSK, ACVRL1, GPR68, CD2, ATP6V0D2, ARHGAP9, C19orf38, MYO7A, CXCL8, LILRA4, STK32B, SCIN, SNX10, CCL20, SLC17A7, PGA5, ZNF467, PSTPIP1, CALHM2, LILRA2, F13A1, LIPG, MVK, IL4I1, PCDH12, GHRL, ARG2, GBGT1, PDE7B, RBP7, KLHL30, CAPN3, E2F2, GDA, SYT15, SCARF1, CLEC5A, TDRD9, LSP1, OPLAH, BCL2, AMDHD1, S100A9, CXCR2, IL21R, P2RX1, STAG3, TK1, GPR183, CD93, PIR, CXCL1, TNFRSF9, MCEMP1, S100A8, TMEM156, UBALD2, DYNLT5, FOLR2, TMEM119, RUNX2, ADAM8, AKAP6, BTG1, BDH1, MT1E, IGF1, PNPO, MT1X, PIEZO2, LRRC4, FPR3, BATF2, S100B, IQGAP3, RGS16, PRSS36, OSGIN1, ABLIM3, ADGRD1, GPR35, KMO, DDIT4L, DIRAS1, PTPN22, MATK, PGA4, ITGAM, ESPL1, GRIN3A, LMTK3, STING1, CEP55, PLAC8, TCN1, ITGB3, MAPK13, MMP12, PFKFB4, CLEC4A, MTSS1, GPR84, HSPB7, GPA33, ASRGL1, PDE1B, CIROZ, C16orf54, TNFRSF8, PNPLA3, KCNQ1, SFXN2, ZNF366, CD180, MKI67, ADGRG1, ACSL5, TCF19, MT2A, RGS18, PGA3, TRPM4, SLC29A2, CD244, TNFSF15, GAPT, GASK1B, E2F8, FSCN1, MMP9, NAV3, RASA4B, LRP8, TAL1, NOD2, GRM1, ETV5, PIGR, CD101, GOLGA7B, MEFV, MNDA, MMP19, CYGB, RASA4, STEAP3, MELTF, ACP3, HK3, TROAP, ASB2, SH3RF3, SLC2A5, CCR6, MYO1G, IL12RB1, MSR1, FAM111B, ADGRE3, SIGLEC11, CLEC17A, GPR18, VNN1, ITGB7, KIFC3, ECM1, MT1G, PEAK3, TBC1D10C, CIDEB, LPCAT2, TIAM1, ICAM3, GYPC, ARHGAP45, SUSD3, RETN, AOC1, LILRB3, SHCBP1, FCER1A, GGT1, APOBEC3B, CHRNA1, RNASE1, GRIP2, KCNN4, SLC6A12, FCMR, SLC2A6, LYNX1, DENND1C, S100A1, TOX2, SEMA4A, CYP51A1, LTB4R, SERPINB8, CLEC12A, INPP4B, SEMA4D, GAS2L1, ITGA4, GPAT3, CNR2, FCGR3A, HSD3B7, LRG1, P2RY6, MMP7, TCN2, AQP9, GLDN, INSIG1, MT1H, IL2RG, CLEC19A, TMEM273, DRAM1, TM4SF19, ACAP1, FUT7, CYP19A1, RTN4RL1, NCAPH, ASGR2, MARCO, CACNA2D4, ETV1, VNN2, ATP8B4, TESC, PRC1, PPP1R16B, LGALS12, TMT1B, IL7R, TIFAB, SIGLEC16

Column: NIHMS2099518-supplement-5.xlsx-DEGs_across_conditions-Unnamed_7
Genes (327): MAP1B, TRIM71, SOCS3, ANKRD33B, SFRP2, PMAIP1, PLAT, TEAD3, LAMC1, ZFYVE9, IFI6, ABCA1, EFR3B, FAHD2B, POU5F1, CNN3, MAP9, RAB3B, SOX11, PLS3, VASH2, PCYT1B, GHR, CDH11, C6orf132, LARP6, MSI1, FLT1, PERP, ARHGEF10, STC2, EPCAM, N4BP3, FGF2, GJA1, EDIL3, PARD3, DPPA4, CRIPTO, SLC2A10, RPRM, DNMT3B, POGLUT2, CPE, MARCKSL1, IL11, SERPINE1, CCL4, MMP24, SLC37A3, IFIT3, ITGA2, SOX3, FAT1, LOXL2, PAM, NLGN4X, DZIP1, TMEM132A, GLI3, EPHB4, GFPT2, ROR1, COBL, FHOD3, PODXL, CDH2, FGFR3, FRAS1, DOCK9, ID1, ANKRD1, ASS1, NPTX2, CCL3L1, VRTN, RBPMS2, AJUBA, ASNS, AIF1L, PTK7, CLSTN2, NAP1L3, VASN, UCHL1, FYN, SLC39A14, FLNC, LSR, IFT57, MYEF2, FBLN5, CD24, CBS, DMPK, GADD45B, ANK3, SLC6A8, JAM3, TUBB3, PSAT1, CLDN6, NUDT11, MAGEA4, FBLN2, APELA, ADCY2, SHROOM3, PRUNE2, C2CD4C, RGS2, PSD, GRPR, TCF7L1, NSG1, SMO, FNBP1L, LOC728392, TET1, DCLK1, BICDL1, DBN1, IRX2, NCKAP1, CACHD1, MYCN, SCARF2, NEO1, HUNK, EGR1, GPC4, LRCH2, ID4, SH3D19, CBX2, C14orf132, DMKN, DLG3, RBFOX2, IFIT1, LAMA5, KIAA1671, RHPN2, TEAD1, PTPRF, ADGRA3, DLG5, ETNK2, TFAP2C, IGF2BP2, CLIP3, PDLIM1, DPYSL3, ABTB2, PTPN14, IGDCC4, IGSF3, GSTA4, LRP5, VLDLR, SALL4, IFITM10, INA, PPL, LIMCH1, KCNMB4, PXDN, VANGL2, LRRN1, FGFR4, DAG1, FERMT2, BMP2, AMOTL2, MAPK8IP1, CCN1, ADAMTS7, CALD1, HIP1, MAL2, CCL4L2, SV2A, ELOVL6, PTPRK, SCNN1A, OSBPL10, LRP11, TRNP1, HDGFL3, GATA3, SEMA6A, PCDH1, NPPB, F2R, GDF11, GJC1, CDH24, TEAD2, CHPF, GRHL3, PDK4, TDRP, CYP26A1, FZD8, ARHGAP23, FZD3, DDAH1, FBXO17, KIF1A, TENM3, BEX1, MAGI1, ENAH, OGA, NES, SBK1, COL4A1, RCN1, MYLIP, PDZD4, KLHL23, ARRDC4, AGAP1, ERBB3, PFN2, PROM1, ATRNL1, KIF7, MCAM, NOTCH3, TUBB2B, ABCG1, PHGDH, ZNF395, RRAS2, DSG2, BCAR1, CENPV, HS3ST2, ITM2A, SYNE2, EGR3, ZIC3, BRINP1, SEZ6L2, TEAD4, SLC7A2, SHROOM2, CRABP1, BEND4, NAALAD2, CYFIP2, PALM, TFAP2A, TFPI2, FZD6, CHSY3, GULP1, ANXA3, KIAA1549, TUSC3, VEGFA, FSTL1, PATJ, ADM, ZFP42, PHC1, SLC16A2, ADAMTS6, TCF7, AKAP12, JPH3, OCLN, AUTS2, CCL3, IFIT2, CAP2, ZNF423, PRODH, IGFBPL1, VAT1L, TPM1, GPM6B, ALDH5A1, PCDHB5, TENT5B, PLEKHG3, ZNF853, PTPRS, CTSV, GLDC, PCDH18, LY6E, DCBLD2, RBPMS, CEMIP2, TSPAN6, KCTD15, DMWD, CACNA2D2, CCNJL, TAGLN, FZD7, SERPINB9, ESRP1, GPR176, PAWR, KIF5C, ETV4, APLP1, ALPL, PCSK9, GPX8, FAM171A1, CRMP1, CACNG4, CCN2, LIN28A, ATP8B2, SH3BP4, SLC38A1, SLC7A3, CYYR1, NAV2, FGFR1, RAVER2, ELOVL4

Column: NIHMS2099518-supplement-5.xlsx-DEGs_across_conditions-Unnamed_14
Genes (251): RAB27A, VNN2, PARVG, KCNK6, STX1A, CHI3L2, GMPPB, MMP1, SELPLG, MEI1, RETN, CCL18, MYO7A, PEAK3, MMP12, P2RX1, LYNX1, MMP10, TMEM120A, NAMPT, EVI2A, ANG, HOMER3, ACP3, LILRA2, KCNJ15, LILRA6, KLF6, TP53I11, ENPP2, HK3, C5AR2, IL1B, MMP19, PARVB, CCR2, CCDC167, KCNQ3, SLC50A1, SEMA6B, TNFRSF8, LSP1, HSD3B7, TNFRSF11A, SCARF1, RASGRP4, PRDX5, DERL3, MET, EPS8, CSTA, CCDC149, OTUD1, PKIB, CA12, PTCRA, SLC25A37, MTSS1, MAP3K7CL, SLC16A7, B3GNT8, NT5DC2, PYGL, HCFC1R1, MCEMP1, ATP2B4, SAA1, GASK1B, TREML2, MTMR11, UBE2J1, FABP7, CD36, CR1, ERC2, NAV3, CDCP1, EDNRA, RASL11A, RNASE6, RAB3D, LILRB3, DDAH2, KREMEN1, ECM1, PSTPIP1, SLC29A2, ADGRG1, MMP13, DDIT4L, FPR2, C5AR1, ATP13A3, DGAT2, PDP1, OBSCN, SLCO4A1, PTX3, MS4A4A, TSHZ3, S1PR1, CHST13, MYADM, STING1, TDRD9, DSC2, LDHD, LGALS12, QTGAL, GRM1, MLLT11, ACO1, MUCL1, HCAR3, PRKCH, MLXIPL, LAMB3, GPR68, CD93, HTRA1, G0S2, SPP1, MMP8, PLB1, ITGB3, SMIM3, FOLR2, AGO2, RGS18, JUN, ATPSCKMT, ANO8, ZDHHC19, NUCB2, ANXA1, TOX2, ASB1, DYSF, MMP9, CNIH3, ALDOC, CYB561, TRPV2, FAM107B, NLRP12, CD28, LEFTY2, ETS1, CSF3R, CCL20, FABP3, ACAP1, CIDEB, NKG7, RIPOR2, ARHGAP9, CLMN, ALDH1L2, LTB4R, TNFSF15, ABLIM3, MEGF9, MSR1, ENC1, FES, FEZ1, LRG1, ALOX15B, ASGR2, TM4SF19, CEMIP2, ADAM8, ANTXR2, BATF, VNN1, TMT1B, HTR7, PXN, SLC17A9, PFKFB3, MAFF, SH3RF3, MTUS1, PTPN7, CEBPD, LEFTY1, ANXA3, TRPM4, SOCS3, ITGA7, ADGRG3, MARCO, ABCA2, BIRC7, DIRAS1, LDLRAD3, SPATA6, S100A12, PTGS2, SLC6A12, CXCL1, CD180, SLC28A3, CEACAM1, CD9, SLC2A5, TBC1D10C, EEF1B2, DYNLT5, CELA1, PPP1R3B, CYP1B1, EDN1, PCDH12, MREG, PRSS36, ITGAM, PDLIM2, EMP1, LILRA5, SLC39A8, ADGRE2, GK5, TCN1, TESC, PAQR5, FGR, AMDHD1, KCNN4, F13A1, TREM1, RGS14, SLC16A10, NUAK1, RALA, GPR18, P2RY8, PAPSS2, FJX1, VCAN, HSD11B1, CXCL8, ITIH5, C12orf57, ASPH, MMP7, SLC22A23, OPLAH, ASGR1, PCOLCE2, CD52

Column: NIHMS2099518-supplement-5.xlsx-DEGs_across_conditions-Unnamed_21
Genes (221): TRIM34, PDGFRL, TAP2, LAP3, HELZ2, NUPR1, DTL, DDX60L, HMGN2, CYSLTR1, FGL2, P2RY12, UBA7, NADK, WASHC4, IFITM1, IFIT5, GIMAP8, ZNFX1, SMCHD1, TREX1, SP110, SAMD4A, IFI6, PSAP, MCOLN2, CCL8, RICTOR, ARPIN-AP3S2, ZNF366, HESX1, AGRN, ADGRG5, LGALS9, MX1, CRIM1, GIMAP4, TNFSF13B, ACP2, FAM111B, P2RY13, ABCG1, SERPING1, C1QA, APOL3, NMI, CNP, HERC6, MOV10, KIAA1958, MT1E, MX2, TYMP, DCLK1, NR1D2, GADD45G, IFI27, MYH11, SECTM1, ABHD12, STX11, IRF7, PSTPIP2, TMEM138, TMEM123, MS4A14, TMEM140, GBP4, PML, OAS1, CCL13, STAT2, XRN1, NCOA7, CXCL10, NR1H3, FLNC, PSMB9, TRIM14, EPOP, RABGAP1L, SEMA4A, SSB, IFIH1, PLAAT3, SPATS2L, SELL, C1QB, ATP10A, HLA-A, PLD4, XAF1, OSBPL1A, IFIT1, CMTR1, HLA-F, DDX60, CADM4, DHX58, NT5C3A, PARP12, PADI2, SAMHD1, HLA-E, IFI44, COXFA4L3, ESF1, BLZF1, PPM1K, HERC5, SIDT2, CHMP5, PARP9, TENT5A, ZCCHC2, NAPA, ISG20, B2M, TMEM268, RBCK1, UNC93B1, CARD16, IFI44L, LY6E, ADAMDEC1, RIGI, LGALS3BP, ATF5, TNFSF10, ICOSLG, STAC3, SLAMF7, TNFAIP2, IFITM3, OAS3, SAMD9L, ZNF107, CXCL13, IFI35, JUP, TRIM22, RTCB, KCNMA1, PLA2G7, UBE2L6, SAMD9, HLA-B, IFIT3, PARP10, CYB561A3, SHFL, TRAFD1, TDRD7, OAS2, RBM43, TNK2, IL4I1, RNF213, ABCA1, ADAR, GIMAP1-GIMAP5, IFIT2, SORBS3, TFEC, SIGLEC1, NCF1, TOR3A, GPBAR1, RTP4, HLA-C, TMEM229B, PLSCR1, ABI3, PTGER2, EPHB2, STAT1, PNPT1, CMKLR1, IFITM10, CES1, CCL5, RAB8A, C1QC, SCO2, SIK1, AXL, GBP1, APOL6, CMPK2, DTX3L, ISG15, KCNJ10, TOR1B, TAGAP, PARP14, MT2A, EPSTI1, GMPR, CLSPN, HSH2D, ATP13A1, OASL, RSAD2, GIMAP5, BATF2, FBXO6, TMEM255A, MPEG1, TRIM5, LACC1, TRIM25, BST2, RHPN1, GPR82, EIF2AK2, PLEKHH1, USP18, TAP1, TMEM171, CLDN23, TRANK1

Column: NIHMS2099518-supplement-7.xlsx-List_DAM_genes-A_list_of_disease-associated_microglia_DAM_genes
Genes (277): FARP1, MT-CO3, PLA2G7, ESR1, CD34, ABCC3, ASAP1, DENND2B, CPM, LIPA, PSAT1, STARD13, TIMP2, MSR1, SULT1C2, CHN2, TMEM144, MFHAS1, ATP6V0A1, FABP5, KCNMA1, TEX2, CYBB, RBM47, PADI2, CTSD, PRKCB, NCEH1, CADM1, OSBPL3, MGLL, FTL, HIVEP1, TTC7B, QTMAN, RALGAPA2, TREM2, CD63, JARID2, SOCS6, LITAF, PTPRM, FMNL2, DOCK5, CSF1, LONRF3, MTSS1, LGALS3, BMP2K, ARID5B, MAP4, MT-ND4, FNDC3B, NOTCH2, HRH1, CLEC7A, SCIN, RASSF3, S1PR1, TGFBR1, B2M, MT-ND2, RAD51B, APOE, FRMD4B, CTSB, SGPP1, MYO5A, MYO1E, ANKRD28, TPRG1, SPP1, LGI2, NBPF1, CHSY3, CD9, DTNA, CRLF2, CTSZ, PHLPP1, MIF, IFIT2, DMXL2, CTSL, DENND4C, CD52, RASGEF1B, CST7, PDE8A, TNFAIP2, SH3RF1, PRKCE, CPD, FXYD5, MT-ND1, CAPG, RNF220, CYTH3, ASB10, MYO10, HDAC9, DOCK3, IGF1, PKP4, MT-ND3, TFEC, ELL2, GOT1, SPIRE1, KCNJ2, CYTH1, XPR1, KCNJ5, CRIP1, MT-ATP6, CCL3, GPR65, IQGAP2, ADARB1, DST, RTTN, IQGAP1, DIP2C, COX6A2, MAP4K3, RAMP1, TRIM32, SPEG, ASAH1, CACNA1A, FNIP2, LPP, MAP3K2, GNAS, TYROBP, CD74, ZNF618, ERO1B, SNX24, IGF1R, IL1B, MAMDC2, HIP1, DSCAM, MT-CO1, NLK, ENPP1, DCLK2, CH25H, SUSD1, NOS2, MYO9B, ACER3, ARAP2, ARHGAP18, UPP2, MYO9A, ATXN1, NIBAN1, DLG2, LILRB4, FTH1, ZC3H12C, BICD1, GAS2L3, PLXDC2, MAFB, ASPNAT, TTR, IGF2R, SLAMF9, HPCAL1, CD22, KIAA1217, RPS18, FAM107B, BAIAP2L2, SAMD12, VEGFA, PPM1H, GPNMB, CLASP2, TMEM154, UGCG, FAM20C, ABCC5, DHCR7, DOP1B, DGKH, LIMS1, POGK, MAML2, SLC11A1, CD44, PLEKHA2, SORBS3, AKT3, PDE4B, TMEM117, ITGAX, SLC1A3, FGL2, BHLHE40, IMMP2L, RBFOX2, GAS7, AXL, LYZL4, MT-ND5, ENPP2, PDGFC, ILDR2, FLT1, PPARG, DPP7, ABCA1, XYLT1, NAP1L1, CCL4, RASA1, KIF1B, FMN1, LPL, SLC38A6, TANC2, APLP2, SMAD3, NRP2, ARHGAP24, CYP27A1, ST8SIA6, PRKCH, SAMD4A, ST14, ACSL1, RASGRP3, ATG7, PDPN, TIGD4, PDE3B, GFAP, TSPO, ACACA, CHST1, ADK, GPD2, MAN1A1, MYO1D, CD83, APOC1, GRN, MT-CO2, BCL2, APBB2, NCOA7, LRCH1, GYPC, NPL, ABHD2, NHSL1, NMNAT2, AGAP1, HGF, GLDN, SCPEP1, SYNE1, MITF, SULF2, ZNF438, MBP, IFITM10, USP54, LGALS3BP, UNC13B, ALCAM, OLR1, ARHGEF10L

Column: NIHMS2099518-supplement-7.xlsx-List_hom_genes-A_list_of_homeostatic_microglia_genes
Genes (26): HEXB, MEF2A, CST3, EGR1, SALL1, TGFB1, ENTPD1, SALL3, GPR183, ADORA3, TGFBR1, TGFA, SPARC, GPR34, ADGRG1, CX3CR1, CSF1R, P2RY12, OLFML3, P2RY13, C1QA, C1QC, MAFB, CTSS, C1QB, TMEM119

Column: NIHMS2099518-supplement-7.xlsx-APOE3_gene_exp-Gene_expression_of_DAM_and_homeostatic_genes_in_APOE3_microglia; NIHMS2099518-supplement-7.xlsx-APOE3_gene_exp-Unnamed_6
Genes (216): FAM107B, ARHGAP18, B2M, ILDR2, USP54, QTMAN, ENPP2, PDGFC, LYZ, LIMS1, PDPN, PRKCB, MFHAS1, GNAS, NIBAN1, FRMD4B, MTSS1, KCNMA1, CH25H, SLC1A3, SGPP1, GPR65, CYBB, SAMD4A, CHSY3, VEGFA, ARAP2, CPM, SPP1, MYO1D, ARHGAP24, HIP1, FMNL2, NCOA7, SLC38A6, NOTCH2, DPP7, FABP5, MGLL, GAS2L3, HLA-B, KCNJ5, DHCR7, IQGAP2, IFI27, DENND2B, TMEM117, GAS7, LIPA, CYP27A1, XPR1, RBM47, RASGRP3, DENND4C, NPL, OLR1, MAP4, ABCC5, LPL, ASPNAT, CD9, NHSL1, CTSD, FNDC3B, CADM1, BHLHE40, PLEKHA2, SORBS3, TRIM32, SUSD1, ZC3H12C, GPD2, IFI16, CD52, SMAD3, LGI2, RTTN, HLA-A, IGF1, FGL2, MAFB, SNX24, NAP1L1, ABCA1, DOCK5, DOCK3, PRKCH, TEX2, RASA1, PDE8A, SLC11A1, TREM2, LGALS3BP, MITF, AKT3, CLASP2, MAN1A1, DSCAM, BICD1, ITGAX, DIP2C, PADI2, LGALS3, HDAC9, CTSB, TSPO, CCL4, CSF1, SH3RF1, SOCS6, PTPRM, DCLK2, RNF220, FTH1, CD22, SULT1C2, LRCH1, SPIRE1, FARP1, ASAH1, ATP6V0A1, ASAP1, HLA-F, BAIAP2, PRKCE, CD74, PLA2G7, JARID2, ARID5B, PLXDC2, MYO1E, ERO1B, NLK, CTSZ, NBPF1, ATG7, MSR1, TNFAIP2, MIF, HRH1, FTL, SCIN, RAD51B, P2RY12, ACSL1, PPM1H, DOP1B, IFITM10, BCL2, GLDN, FAM20C, CPD, ARHGEF10L, ZNF438, HLA-E, RASSF3, PSAT1, TMEM154, ENPP1, LONRF3, CYTH1, FXYD5, GYPC, DGKH, CHN2, CTSL, GPNMB, MBP, TTC7B, DMXL2, PDE4B, ANKRD28, IL1B, XYLT1, RASGEF1B, IFIT2, CYTH3, SYNE1, GRN, CD44, APOE, ADK, SCPEP1, LILRB4, LITAF, ZNF618, PPARG, RBFOX2, CCL3, APOC1, MYO10, NCEH1, MYO9B, ST14, HPCAL1, ALCAM, STARD13, ABCC3, CST3, AXL, AGAP1, CLEC7A, ADARB1, HLA-C, ACACA, RAMP1, APLP2, UGCG, CD83, KCNJ2, TMEM144, TIMP2, PKP4, OSBPL3, BCL2A1, TGFBR1

Column: NIHMS2099518-supplement-7.xlsx-APOE4_gene_exp-Gene_expression_of_DAM_and_homeostatic_genes_in_APOE4_microglia
Genes (273): CCL3, ENPP1, DTNA, MFHAS1, BMP2K, FTH1, APLP2, XPR1, ERO1B, HLA-C, LITAF, TEX2, XYLT1, ITGAX, HDAC9, AXL, ZNF438, BHLHE40, KIF1B, SGPP1, CD52, DPP7, SOCS6, ABCC3, IFIT2, FMN1, CLASP2, TFEC, SCPEP1, CH25H, PDE8A, RALGAPA2, MAP4, CX3CR1, SAMD4A, DHCR7, NAP1L1, SMAD3, FMNL2, FARP1, TYROBP, LGALS3BP, MAP4K3, RBM47, NIBAN1, CYTH3, PKP4, ARID5B, KCNJ5, FNDC3B, HLA-B, DOCK3, ABHD2, MYO10, SULF2, LILRB4, CYBB, FRMD4B, HPCAL1, TMEM154, GYPC, GLDN, MYO1E, SLC11A1, HIVEP1, PSAT1, MAML2, SUSD1, BICD1, FAM20C, GPD2, ABCC5, CTSL, SPP1, IMMP2L, QTMAN, TGFA, PRKCH, P2RY13, ASPNAT, APOC1, IGF1, ADARB1, IFITM10, CSF1R, LYZ, CD63, LIMS1, CYTH1, PPARG, ENPP2, PLXDC2, TGFBR1, PADI2, ASAH1, PTPRM, DMXL2, BAIAP2, CD74, CTSZ, ADK, IQGAP2, PLA2G7, MAP3K2, ENTPD1, IGF1R, IQGAP1, CTSB, RAD51B, PRKCE, GNAS, ST14, UGCG, PHLPP1, PDE4B, HLA-A, HLA-E, DSCAM, MAN1A1, HLA-F, HIP1, ASAP1, OSBPL3, FLT1, ARHGAP18, CPD, TIMP2, SH3RF1, DIP2C, ALCAM, MITF, ILDR2, CLEC7A, HRH1, PRKCB, NMNAT2, GPNMB, LGALS3, ANKRD28, ACER3, PPM1H, DOCK5, S1PR1, B2M, RBFOX2, C1QA, ATP6V0A1, TMEM119, SALL3, TRIM32, DOP1B, NCOA7, SYNE1, FAM107B, IGF2R, P2RY12, ADORA3, RPS18, SORBS3, AGAP1, FNIP2, ZC3H12C, CD22, DGKH, GPR65, CD83, TMEM117, SPI1, GAS2L3, MYO1D, MEF2A, ATG7, DCLK2, TPRG1, IFI16, RASA1, MGLL, HEXB, NOTCH2, TIGD4, NCEH1, ARHGEF10L, ITGB5, GRN, TSPO, BCL2, CPM, HGF, ARHGAP24, LIPA, MAFB, SULT1C2, GAS7, NRP2, CD9, JARID2, TTC7B, MTSS1, BCL2A1, MSR1, C1QB, CD44, DENND4C, SLC1A3, RASSF3, POGK, PLEKHA2, OLR1, KCNJ2, MIF, CTSD, SPIRE1, ABCA1, MERTK, CHN2, CAPG, CSF1, TREM2, CCL4, NLK, RAMP1, TNFAIP2, RTTN, KCNMA1, SLC38A6, TMEM144, LGI2, SALL1, STARD13, SPARC, FTL, PDE3B, DST, ARAP2, LRCH1, SPEG, CST3, CTSS, GOT1, DENND2B, IFI27, ANK1, RASGEF1B, NBPF1, LPL, ACACA, ACSL1, RASGRP3, MYO9B, UNC13B, SNX24, RNF220, USP54, ATXN1, PDGFC, FGL2, CHSY3, CADM1, CYP27A1, IL1B, SCIN, NHSL1, NPL, MBP, VEGFA, FABP5, NAV2, APOE, LONRF3, ELL2, PDPN, ZNF618, APBB2
